Paper: PMC11219584
Source: Rummagene, which extracts columns of genes from supplementary tables. Genes are given as human symbols even where the study used another organism, and not in the table's order.

Column: Table_2.xlsx-Supplementary_Table_2-exposure
Genes (273): CKAP4, IDH2, NOC3L, MLF2, EPHB6, RFTN1, ARL4C, IFITM3, FLVCR1, H2BC11, ZSWIM7, CCDC170, ICOS, RGS18, GGCX, PARK7, TSSC4, PGS1, GOLIM4, PRXL2B, HRH4, INSC, DTHD1, PILRA, NR1H3, ETFA, MTMR11, SLC16A3, DDX59, DUSP18, IFNAR1, ZNF611, TBC1D9, STAB1, GGTA1, ODAD3, LGALS8, ARSA, SMCHD1, CYB5R3, IKZF3, SERPINB8, LPL, MACF1, PRRT3, IGF2BP2, PHACTR1, TBC1D2, AHSP, SH2B2, APOBEC3A, C12orf76, MORC2, MS4A1, UBE2L3, SYNGR1, MICB, MAP4K2, IQCB1, CHPT1, BNIP3L, C19orf12, NDUFS8, POU5F1, CD101, PPFIBP2, TNPO3, STYXL1, TRIM27, ELAPOR2, ACP2, XYLB, AK3, CCDC3, SEC24D, H2AC6, IFI44L, CCNA1, CTNND1, ZNF333, MAPK3, NR2F6, SERPING1, MEI1, TIPE2, TYK2, TRAFD1, CD244, LAMTOR4, RPS26, HLA-B, ATP6V0A1, PRKAB1, CD3D, LIG3, SNX19, ZNF329, THNSL2, NPAS2, SHROOM1, ALS2, ANKRD9, ALDH5A1, PLCG1, IL6ST, CNOT9, CPNE5, LGMN, SPRYD4, COL9A2, UBR5, CDC42SE2, LYAR, P2RY12, CLEC7A, B9D2, SLC7A6, RILPL1, PDE4A, AGAP1, TMEM119, TST, WDR4, IER3, PTGDR, PPP1CB, AVIL, SPAG1, TMEM219, WWP1, MTCH1, SND1, FURIN, RPA2, STAT6, LTA, PANK2, ZNF783, SMAD5, DRD4, ARID3A, RNF40, TLE4, SULT1A1, LYSMD2, SAMD3, PPAT, ZNF362, LHFPL2, MAT2A, ZMAT2, MAN2B1, STING1, TMEM140, TRIM5, ARHGEF11, TNFRSF9, USP36, ACADVL, ACOT13, ANXA2R, KLHDC8B, CDK5R1, MICA, ELL, ZNF544, AEN, ACTA2, CYB5A, ZNF671, PTCD1, B3GALT6, EHD4, GADD45A, EXTL3, DPYSL4, LEF1, C12orf43, IFNGR2, IP6K1, CD44, ACAP1, ITSN1, UBAP1, KLHL9, PDS5B, LY75, TDP2, TUFM, IGF2R, FNIP1, HP, KLF6, ADCK1, POMT1, SLC19A1, PCCB, PHF24, CLSTN3, BEGAIN, SUN2, HLA-F, PSMB9, ANKK1, RNASET2, SLC25A44, TG, CHRNA2, LIAT1, MIER1, EIF3CL, GABBR1, AASDH, STAG3, PAM16, CYP4F3, HBD, SOX4, PTPRK, MSLN, RELT, GCNT2, TMEM254, PPP6R1, ZNF737, METRNL, PKN1, RAB32, BUD31, NUMB, ADAM19, ATL3, FCGR2C, PNOC, HHEX, SLFN5, RPS6KA5, TMEM225B, DEF8, HERC5, OR13A1, SPARC, ZFAND2A, VPS28, ZNF85, NMRAL1, TRIP4, GPANK1, CARD8, PIP4K2A, TRAF3IP3, CERS2, TCIRG1, SETBP1, RHOT1, TMEM223, HLA-C, NPIPB4, HLA-A, INKA1, AKIP1, TEF, CYP2D7, IFI6, PLPP6, SLC9A8, H2BC4, CUL5, ZNF672, IL2RB, TTLL4, MAN2C1, SUOX
